Paper: PMC8245778
Source: Rummagene, which extracts columns of genes from supplementary tables. Genes are given as human symbols even where the study used another organism, and not in the table's order.

Column: Table_2.xlsx-Enriched_Genes-Unnamed_2; Table_3.xlsx-CE_associated_EC-genes-Unnamed_1
Caption: genes, yielding 343 EC-enriched genes manifesting correlation coefficient >0.3 ( Figures 1A, B and **Table S2**)  Endothelial enriched genes identified by correlation analysis  Click here for additional data file
Genes (341): A2M, ABCA8, ABCB1, ABCG2, ACTA2, ACVRL1, ADGRA2, ADGRF5, ADGRL2, ADGRL4, AKAP12, ALDH2, ANGPT2, APOLD1, APP, AQP4, ARAP3, ARHGAP25, ARHGAP29, ARHGEF15, ARHGEF3, ARHGEF40, ARHGEF6, ASPN, BCAM, BGN, C1QA, C1QB, C1QTNF1, C1R, C1orf54, C3, C3AR1, C5AR1, CALM1, CAND2, CAVIN1, CAVIN2, CCDC102B, CCDC92, CCN2, CD14, CD163, CD248, CD302, CD34, CD4, CD68, CD81, CD93, CDC42BPB, CDH11, CDH5, CDH6, CEBPB, CEBPD, CHST15, CHSY1, CLDN5, CLEC1A, CLEC5A, COL18A1, COL1A2, COL3A1, COL4A1, COL4A2, COL5A3, COX7A1, COXFA4L2, CPM, CRIP2, CRISPLD2, CSF1R, CSF3R, CST3, CTSB, CX3CL1, CYRIA, DAZAP2, DCHS1, DCN, DDAH1, DDAH2, DENND2A, DENND2B, DENND5A, DEPP1, DKK3, DOCK4, DPEP2, DPYD, DPYSL2, DUSP6, ECM2, EDNRA, EDNRB, EFEMP1, EFEMP2, EFNB2, EGR1, EHD2, ELN, EMCN, EMP1, ENG, ENPEP, EPAS1, ERG, F3, FAM124B, FAXDC2, FCER1G, FCGR2A, FCGRT, FERMT2, FEZ2, FGR, FHL1, FHL5, FILIP1L, FLVCR2, FN1, FOS, FOXF1, FOXF2, FOXO3, FPR1, FSTL1, FTH1, FZD4, GALC, GARRE1, GGT5, GIMAP4, GIMAP5, GIMAP6, GJA1, GJA4, GNA11, GNAI2, GNG11, GPM6A, GPR4, GRK5, HBB, HCK, HECA, HEG1, HIGD1B, HLX, HMOX1, HOPX, HSD17B6, HSPG2, HTRA1, HYAL2, ICAM2, ID4, IGFBP4, IGFBP7, ITGA1, ITGA8, ITIH5, ITM2B, JAM2, JAM3, JCAD, JUN, KANK2, KANK3, KCNJ2, KCNJ8, KCTD12, KDR, KL, KLF2, KLF9, LAMA2, LAMB2, LAMC3, LBH, LDB2, LHFPL6, LIMCH1, LMO2, LPL, LRP1, LRRC32, LRRC36, LRRN3, LTBP3, MAFB, MAFF, MAOA, MAST4, MCAM, MGP, MID1, MMP2, MMP28, MMRN1, MMRN2, MOCS1, MRC2, MT1M, MXRA7, MXRA8, MYL9, MYO1B, MYO1F, NACC2, NCK2, NECTIN2, NES, NFKBIA, NID1, NID2, NOTCH3, NOTCH4, NOX4, NR3C2, NUAK1, NYNRIN, OLFML1, OLFML2A, OLFML3, P2RY14, PALLD, PAMR1, PAPSS2, PCDH12, PCDH17, PCDH9, PCSK5, PDGFB, PDGFRB, PDZD2, PECAM1, PEPD, PER1, PFKFB3, PHC2, PINK1, PKIG, PLPP3, PLSCR4, PLTP, PLVAP, PLXDC1, PLXND1, PMEPA1, PMP22, PNPLA6, PPM1F, PRELP, PRF1, PRKCH, PRKD1, PTH1R, PTPRB, PTPRE, PTPRG, PTTG1IP, PXDC1, QKI, RAB31, RAMP2, RASGRP2, RASIP1, RASSF2, RBMS2, RGCC, RGL1, RGL2, RGS5, RHOB, RMDN3, RPS6KA2, S1PR1, SAMHD1, SASH1, SCARF1, SDCBP, SEC14L1, SERPINB6, SERPING1, SETD3, SIDT2, SIRPA, SLA, SLC27A3, SLCO2A1, SLCO2B1, SOBP, SPARC, SPARCL1, SPOCK2, SPRY1, STAB1, STARD8, STX12, SYT17, TAGLN, TAX1BP3, TBX2, TCF21, TCF4, TCIM, TCN2, TGFB1I1, TGFB3, THSD1, TIE1, TIMP2, TIMP3, TJP1, TLE2, TMEM127, TMEM176B, TMEM204, TMEM47, TNFAIP1, TNFAIP6, TNFRSF1A, TNFSF12, TNS1, TNS2, TRIM8, TRPC6, TUBA1A, TYROBP, VASH1, VSIG4, VSTM4, VWA1, VWF, WBP1L, ZBTB16, ZCCHC24, ZFP36, ZYX
